Source: Rummagene, which extracts columns of genes from supplementary tables. Genes are given as human symbols even where the study used another organism, and not in the table's order.

Genes (28): NSFL1C, ADD3, PFKFB2, NDUFV3, CBFB, FBLN2, SYNPO, MRPS22, FBLN1, PLEC, SRL, TPM1, HSPB7, PDLIM5, PDLIM3, TTN, TNS1, PNKD, LRRFIP1, DGKZ, SORBS2, STRN3, IDH3B, FHL1, MYBPC3, ATP2A2, PFN2, SLC25A3
Column: pr3c00789.nxml-Table_1-Gene_Name

Genes (37): ANK2, SORBS1, EPB41L2, PDLIM5, MYOM1, TTN, DGKZ, MAP4, MYBPC3, SORBS2, LMO7, PDLIM3, ACOT9, HSPB7, CD55, MAP3K20, CARD19, IMMT, OBSCN, FBLN1, SPTAN1, PKM, LDB3, DPYSL3, SRL, YBX3, TNS1, CAPZB, MXRA7, MTHFR, PALLD, RTN4, SPTB, PDHX, DNAJB6, ECE1, ACTN4
Column: pr3c00789_si_004.txt--gn

Genes (124): YBX3, POLR2M, SPTB, LMO7, MXRA7, EPB41L2, CLASP1, ABI3BP, SET, TNS1, GYG1, CRIP3, CD55, KIF13A, DGKZ, MYO6, RALY, STRN3, TTN, ALDH9A1, MAP3K20, PSMD4, MRPL43, METAP2, PPP2R3A, TPCN1, FHL1, FERMT2, DNAJB6, TPM1, IRF2BP2, ABLIM1, ITGB4, ARHGEF11, COL6A2, BSG, TPM4, SORBS1, FBLN1, NHERF2, PDLIM3, UBAP2L, FBLN2, MACF1, PCBP2, SPTAN1, PPP1R12B, ACOT9, PFN2, PALM2AKAP2, PDLIM5, VCAN, MYL6, PPP2R5C, OXR1, NEBL, NELFB, GNAS, CAPZB, PRRC2C, SCRIB, NSFL1C, RBM39, CAST, RYR2, GAB1, ATE1, ITGB1, KLC1, MSRB3, SRRM1, NDUFA10, LMNA, PABPC4, ADD3, NDUFV3, IKBIP, PFKFB2, COMP, PICALM, ANK3, IMMT, PNKD, MPST, CBFB, MRPS22, SYNPO, HYCC1, DBI, VDAC3, CLTC, KRAS, LRRFIP1, OBSCN, DOCK9, PKM, FILIP1, SPHKAP, IDH3B, SLK, DPYSL3, PRKG1, PDCD6IP, GLS, PLEC, MAP4, TACC2, SRL, CARS1, ANK2, FHOD3, LTBP4, ANXA6, LDB3, SORBS2, PALLD, MYOM1, SEPTIN9, SYNRG, ATP2A2, ABCF1, MYBPC3, SLC25A3, HSPB7
Column: pr3c00789_si_005.txt--Gene

Genes (62): ANK2, GNAS, POLR2M, STRN3, UBAP2L, VCAN, CRIP3, SPHKAP, LDB3, FILIP1, PLEC, FBLN2, SRL, CARS1, MYBPC3, RALY, NHERF2, TPCN1, ATP2A2, PABPC4, FERMT2, SPTB, TACC2, YBX3, IMMT, SPTAN1, OBSCN, DPYSL3, EPB41L2, SYNRG, ABLIM1, GAB1, ARHGEF11, BSG, SYNPO, GYG1, MACF1, MXRA7, RBM39, MAP4, NELFB, COMP, ALDH9A1, PPP2R3A, MRPL43, ANK3, SORBS1, LMNA, TPM1, NDUFV3, SCRIB, CD55, MYOM1, SLK, NEBL, IRF2BP2, PFKFB2, ADD3, LMO7, PCBP2, MPST, PNKD
Column: pr3c00789_si_006.txt--Gene

Paper: PMC11296937
